Gene lists read by software from the paper's tables and supplementary files (Rummagene). Names were converted to human gene symbols, whatever the organism studied; row order is not kept.

Genes (146): XPNPEP1 USP18 YTHDF2 ZNF862 TPI1 ZNRF1 ZNF573 UBL3 ZNF592 YPEL1 UBE2H ZCCHC4 TRIB3 ZMYM1 UBE2K YWHAQ WDR55 ZBTB6 UCHL3 WIPI2 TRIB1 ZCCHC2 WDR43 TRIM2 ZMPSTE24 TXNDC17 ZBTB25 VPS72 ZNF217 WDR5 ZCCHC8 WDR6 ZFAND5 ZNF146 ZCCHC14 VMA21 ZNF350 WRAP53 VTI1A ZHX2 UBE2A ZNF322 ZNF346 YIPF1 ZNF234 ZNF367 ZNF653 WEE1 VWA8 ZNF394 USP45 ZMAT3 WDR74 ZSWIM6 ZBTB32 TOPBP1 ZNF518B ZFP57 ZFYVE16 WTAP ZC3HC1 TTYH2 UMPS ZDHHC13 ZRANB2 TSPAN31 WDR18 VPS11 TMEM106C UBE2M WDR26 YARS2 UTP14A UTP14C TNFRSF8 WDR33 YWHAE ZKSCAN3 ZNF280C ZNF780A TUBB2B ZNF557 UBL5 ZNF383 ZFYVE28 ZFYVE21 ZFP36L2 WDR73 ZNF708 ZNF282 TMEM223 VPS37B XPOT WRNIP1 UPF3A ZNF563 ZNF266 UNG ZNF239 ZNF691 WDR83OS WDR44 WDR75 VDR TRMT5 ZXDB ZSWIM7 ZNF667 ZNF414 ZNF524 ZNF324 YTHDF1 ZBTB35 ZWINT ZMYM6 YBX1 ZXDC VOPP1 YWHAB ZNF791 ZNF692 ZNF195 ZEB1 YDJC ZNF696 TRIM37 TPX2 ZFAND6 TYMS ZNF821 YOD1 VANGL1 VAMP3 TPD52L2 UCHL5 ZNF236 ZW10 UBE2T UTP18 VEGFA ZNF552 ZBTB38 ZNF672 WDR1 ZNF148 VPS26C
Column: BLOODA_ADV-2025-015894-mmc3.xlsx-Gene_Sets-Unnamed_184

Genes (126): ZC3H14 ZNF277 VPS33B YWHAZ ZWINT TTC33 ZNHIT2 WDR46 XRCC6 WDR5B ZSWIM8 ZSCAN18 ZMYND11 ZMYND8 ZMPSTE24 TOX4 WBP1 ZBTB5 VDAC3 UBA2 ZKSCAN3 WDR76 XBP1 WDR47 UFD1 UTP18 UBE2S VPS28 TUBB4B WDR55 XPC ZNF410 ZYG11B ZPR1 ZNF347 UBL3 ZBTB2 WIPI1 ZNF691 XCL1 YIPF3 WRAP53 ZKSCAN1 TOMM40 WSB2 ZFAND3 ZNF428 ZNF805 ZNF592 ZFAND6 TRAF1 WDR89 ZC3H11A ZNF232 ZNHIT1 ZNF623 XRCC5 VPS26A UBN2 TYMS TUBG1 ZNF106 WASHC3 TXNIP UCK2 ZMYM6 WDTC1 ZCCHC9 ZNF7 ZBP1 ZNF426 TTC4 ZDHHC14 ZNF385A WDFY2 VCL TRIM59 TRIM37 VPS51 VCP USP3 ZNF770 ZNF189 WDR74 VRK1 ZNF638 ZMIZ1 ZFP36L1 ZNF397 ZNF239 ZNF91 ZNF367 WDR77 VAPA ZNF703 ZNF641 ZNF235 ZNF708 YWHAQ YDJC TRIP13 ZNF879 ZNF280C UQCRFS1 ZNF217 ZNF416 UMPS ZNF3 YARS2 USP10 ZNRF1 ZNF443 ZC2HC1A ZFYVE16 YWHAB YIF1B ZNF614 TPI1 YBX3 ZNF485 ZNF322 VARS2 ZEB2 ZNF710 ZNF326 UNC119B
Column: BLOODA_ADV-2025-015894-mmc3.xlsx-Gene_Sets-Unnamed_185

Genes (116): ZNF746 ZC4H2 WRAP53 ZNF232 UNC119 USP6NL NOAZFP USP19 VPS45 VPS29 TWNK TYMS UBE2K YWHAQ TSPAN31 USP22 TRIM41 ZBTB38 ZDHHC18 ZFP90 ZFP36L2 ZNF780A ZNF213 U2AF1 WDR83OS WDR44 UBE2G2 ZNF713 ZNF565 ZMIZ2 VDAC3 ZMYM2 ZNF511 XPNPEP1 ZNF526 WIZ UBL5 ZNF33A ZBTB35 YES1 ZNF277 ZNF710 ZNF791 TRIM37 YKT6 ZNF410 ZFP1 ZDHHC3 USP3 ZNF14 ZBTB24 YPEL3 WASHC3 ZC3HAV1 ZMYM1 UGDH ZSCAN26 WIPF2 ZNF593 ZNF566 UBL3 VDAC1 ZNF180 ZNF229 VKORC1L1 ZFYVE19 WSB2 ZMYM6 ZNF462 ZSCAN32 ZSWIM8 ZYG11B VPS28 ZC2HC1A ZBTB2 VDR VPS36 UCHL3 TPX2 ZXDB TTK XCL1 VPS25 ZNHIT6 UNG ZNF428 ZNF200 UQCR11 XPO6 TUBG1 YIF1A WDR74 ZNF532 ZBTB6 XPO7 ZSCAN21 ZNF692 ZNFX1 YIPF5 ZPR1 YWHAE ZFP36 WEE1 TRAP1 ZFP36L1 XAF1 VTI1B ZFYVE16 TRIP13 WSB1 ZNF653 UQCRH ZNF672 ZNF215 WDR37 ZHX1
Column: BLOODA_ADV-2025-015894-mmc3.xlsx-Gene_Sets-Unnamed_186

Genes (102): ZCCHC17 ZNF24 VCP WDR36 TTK ZNF157 UBE2I ZNF692 TXNDC12 ZNF22 ZNF593 UBE2L3 ZNRF1 UBE2C WDR18 VDAC1 TUBG1 ZFR ZNF414 ZC3H12A ZNF200 WNT10A UBAC1 ZNF771 UTP18 VBP1 ZNF746 UROD WIPI2 ZNF304 ZMYM6 XRCC4 ZSCAN22 ZNF597 ZW10 ZYG11B ZDHHC21 TRIP10 ZBTB48 YDJC ZNF217 YY1AP1 ZSCAN12 UNC119B YWHAB ZNF140 WDR43 ZDHHC14 ZNF644 ZBTB32 ZXDA TRIP13 ZNF322 WDR1 TSPAN31 ZSCAN16 YEATS2 ZNF234 ZNF397 ZNF436 ZC3HAV1 UHRF1 WEE1 VPS33A YIF1A ZC2HC1C ZCRB1 YWHAE WDR41 UBXN1 VRK2 ZNF213 ZNF251 ZNF780A TRIB1 ZNF292 ZNF451 ZNF195 ZPR1 ZNF239 VDR ZMYND19 WWP2 ZNF821 ZXDB ZDHHC12 ZNF236 ZNF518B VCL VMA21 YBX3 WDR13 UGCG ZNF365 ZWINT VAMP4 WDR5B VAMP3 UBE2Z XPOT ZFP91 VIM
Column: BLOODA_ADV-2025-015894-mmc3.xlsx-Gene_Sets-Unnamed_187

Genes (89): WDR76 ZNF471 YIPF3 USP14 WDR43 ZNF623 ZBTB22 ZFYVE27 XCL2 ZNF189 ZMYND19 YBX3 ZNF274 ZWINT ZNF302 ZZEF1 ZNF451 UBE2N YPEL1 ZNF248 ZSWIM3 ZC3H18 USP34 WIPF2 ZFP1 ZBTB18 WEE1 USP10 XYLT2 UCK2 ZEB2 ZBED4 WSB2 ZMYND11 ZCCHC10 WBP4 UBE2M ZNF655 ZNF574 TSPAN31 XPOT ZNF367 WDR1 ZRSR2 UQCC2 ZNF24 ZSCAN26 ZNF282 ZNF207 TUBG1 ZDHHC17 ZC3H14 ZNF35 ZSCAN32 VCP VPS37A YWHAG TTK WSB1 ZNF566 ZNF891 ZXDB WDR53 ZNF239 ZNF708 VPS51 WDR47 ZNF133 WDR77 ZNF443 ZBTB24 ZNF780A ZFP36 UNC119 ZNF329 XBP1 ZWILCH UGDH WDR83OS UGGT1 YWHAZ ZDHHC4 UQCRQ VMP1 YIPF1 ZDHHC20 UBE2L3 VDAC2 ZFAND6
Column: BLOODA_ADV-2025-015894-mmc3.xlsx-Gene_Sets-Unnamed_188

Genes (75): ZNF780A WDHD1 VAMP2 VCP ZNF619 ZNF32 ZNF768 VPS4B ZFP36L1 ZNF573 ZFP36 VPS39 ZNF274 UTP3 ZNF296 ZMIZ1 ZFP64 ZNF879 ZNF813 ZNF507 ZNF384 ZCCHC2 ZNF234 ZC3H11A VDAC3 ZNF189 ZNF512B ZNF655 VDR TUBG1 USP39 ZNF410 VPS29 ZBTB6 UBE2M WSB2 WNK1 TXLNA ZNF213 ZDHHC21 YWHAH ZNF148 XPO7 ZC3H15 ZNF304 UBE2S ZNHIT6 ZMYM4 ZPR1 ZDHHC7 ZNF707 UNC119 ZKSCAN4 ZNF639 ZNF24 ZNF672 ZNF562 YBX3 XPOT ZNF771 ZNF816 ZNF232 ZNF821 WDR77 UNC119B YWHAQ WTAP ZNF182 ZDHHC16 ZXDA XRCC6 ZMYND11 UNG WDR43 ZNF200
Column: BLOODA_ADV-2025-015894-mmc3.xlsx-Gene_Sets-Unnamed_189

Genes (60): VCL ZNF175 XPOT YWHAG ZW10 ZNHIT2 ZNF792 ZNF443 ZNF692 WDR77 WRNIP1 ZNF292 ZFAND6 ZWINT UNC119B ZNHIT6 ZFR UBA1 UBE2S ZNF653 ZNF787 YIF1A VEGFA YWHAQ WASL ZNF672 XCL1 ZNHIT1 ZBP1 WTAP ZC2HC1A ZDHHC14 ZPR1 ZFHX3 ZNF557 ZSWIM8 ZNF593 ZFYVE19 ZNF274 YBX3 ZNF652 UBE2T ZMIZ1 YWHAE WEE1 YAF2 ZRANB2 UTP6 VDR YBX1 ZNF490 ZNF277 ZNF329 NOAZFP XRCC6 ZNF264 WDR43 UCHL3 ZNF770 ZXDC
Column: BLOODA_ADV-2025-015894-mmc3.xlsx-Gene_Sets-Unnamed_190

Genes (44): VBP1 YWHAQ YIF1A ZNF814 ZEB2 ZFAND5 ZC3H13 ZFX WDR77 ZBTB1 YIPF1 VEGFA ZNF207 ZNF148 ZNF410 ZBTB38 ZC2HC1A ZNF507 ZNF225 ZFAND4 ZNF655 ZWILCH XCL1 YWHAE XPNPEP1 ZBED2 ZWINT UQCR11 YIPF5 UBFD1 UGGT1 ZNF566 ZNF470 ZBTB24 ZNF823 XPOT UNG ZNF229 ZNF597 ZNF827 ZFP36L1 ZNF593 ZW10 ZNF354A
Column: BLOODA_ADV-2025-015894-mmc3.xlsx-Gene_Sets-Unnamed_191

Genes (34): ZNF573 ZNF267 UTP14A ZSCAN25 ZNF189 ZFYVE16 XPNPEP1 ZWILCH ZSCAN22 ZNF672 ZNF83 ZWINT ZNF493 UXS1 UQCC2 ZNF367 XCL1 YTHDF2 ZNF557 ZCRB1 VCP ZC2HC1A ZNF195 ZNF706 ZNF365 YTHDF3 XPOT ZNF780A ZNF282 ZBTB25 ZNF101 ZNHIT1 YBX3 ZFP36L2
Column: BLOODA_ADV-2025-015894-mmc3.xlsx-Gene_Sets-Unnamed_192

Genes (22): ZWILCH VDAC3 UQCR11 ZNF200 ZSCAN16 YWHAH ZNF787 YY1 WDR12 ZDHHC6 ZNF493 ZWINT ZBTB14 ZNF623 ZDHHC3 VPS29 ZSWIM1 ZNF140 ZDHHC16 ZNF516 XPOT ZNF862
Column: BLOODA_ADV-2025-015894-mmc3.xlsx-Gene_Sets-Unnamed_193

Genes (14): ZDHHC16 ZPR1 ZSCAN16 ZFYVE28 WDR18 VRK1 ZNF165 ZFP36L1 ZNF236 VPS26C ZWINT WDHD1 ZNF623 ZNF75D
Column: BLOODA_ADV-2025-015894-mmc3.xlsx-Gene_Sets-Unnamed_194

Genes (5): XPOT XPO1 YWHAE ZNF195 ZWILCH
Column: BLOODA_ADV-2025-015894-mmc3.xlsx-Gene_Sets-Unnamed_195

Paper: PMC12305223 (part 27 of 27)
